Paper: PMC9314075
Gene lists read by software from the paper's tables and supplementary files (Rummagene). Names were converted to human gene symbols, whatever the organism studied; row order is not kept.

Column: JTH-20-1331-s005.xlsx-Supplementary_Table_7-Gene_Name
Caption: adipose visceral omentum, artery aorta, artery coronary, artery tibial and HyPrColoc results (Supplementary Table **S7**)  Table S7  Click here for additional data file
Genes (11): ATP13A1, BCL7B, FADS1, FADS2, GATAD2A, MLXIPL, POM121, TM6SF2, TMEM258, XXYLT1, YJEFN3
